Paper: PMC7160934
Gene lists read by software from the paper's tables and supplementary files (Rummagene). Names were converted to human gene symbols, whatever the organism studied; row order is not kept.

Column: 13578_2020_Article_417.nxml--Upregulated_mRNA
Caption: Western blotting was used to determine the p53 knockout efficiency (Fig. **1**)  Top 20 differential expressed genes/mRNAs in the p53-wt vs. p53-KO HBE cells post 4 Gy radiationGene-IDC8orf86LOC112268013MATKTMEM56-RWDD3SCTP2RY4LCN2SPRR2DSLC26A4POTEISTK32AGPR39CD69LPAR6NT5EFLNCINSCGZMBLOC102724219LGALS7B
Genes (19): CES5A CHRNA6 DEFA6 ENTHD1 FAM163B GPR84 KCNJ2 LHFPL1 MANSC4 MAP2K6 RSPH6A RXFP4 SCN1A SLC25A6 SLC3A1 SNCB TAFA3 TAS1R3 U2AF1

Column: 13578_2020_Article_417.nxml--Unnamed_4
Genes (17): CD69 FLNC GPR39 GZMB INSC LCN2 LGALS7B LPAR6 MATK NT5E P2RY4 POTEI SCT SLC26A4 SPRR2D STK32A TLCD4-RWDD3
